Gene lists read by software from the paper's tables and supplementary files (Rummagene). Names were converted to human gene symbols, whatever the organism studied; row order is not kept.

Genes (20): ALPI, CASP3, CASP8, CDH1, CLDN1, CLDN3, CLDN4, CLDN7, CXCL8, F11R, IL10, IL6, LCT, MKI67, MUC5AC, MYD88, OCLN, TFF3, TJP1, TLR2
Column: ycad019.nxml-Table_1-Gene_name

Paper: PMC10897888
